Paper: PMC8421733
Source: Rummagene, which extracts columns of genes from supplementary tables. Genes are given as human symbols even where the study used another organism, and not in the table's order.

Column: Data_Sheet_1.xlsx-Table_1-Table_1_Overlap_between_DEG-HH_and_TOF-DN-MH_gene_lists; Data_Sheet_1.xlsx-Supp_Table1-Unnamed_9
Caption: endocardium and endocardial cushions of E13.5 Notch1+/−; Nos3−/− embryos as compared to wildtype controls (**Supplementary Figure 1A**)  Click here for additional data file
Genes (29): ATP2A2, TMTC2, FAM110B, HDAC7, FAT4, SMAD6, EEPD1, GAN, TRIM63, SEMA3A, THBS2, MYOM2, KIF5A, FBN2, ACSL1, NOTCH1, PRICKLE3, VCAN, CLK1, DCLK1, PKP2, MLF1, MAPRE2, SNAI1, DDR2, MYH6, JAG2, MED13L, MAPK8IP3

Column: Data_Sheet_1.xlsx-Table_2-Table_2_Overlap_between_DEG-HH_and_SLV-DN-MH_gene_lists; Data_Sheet_1.xlsx-Supp_Table1-Unnamed_10
Caption: endocardium and endocardial cushions of E13.5 Notch1+/−; Nos3−/− embryos as compared to wildtype controls (**Supplementary Figure 1A**)  Click here for additional data file
Genes (18): NLRC3, PSME1, GIGYF1, CEP250, TGM2, CCDC82, MYH11, NPHP3, LRP1, UNC5B, KCNJ5, KANK1, MYOF, GPR162, RYR2, NOTCH2, PTPRU, IGDCC4

Column: Data_Sheet_1.xlsx-Table_3-Table_3_Overlapping_genes_between_TOF-VAR-PAGE-MH_and_TOF-VAR-JIN-MH_lists
Caption: endocardium and endocardial cushions of E13.5 Notch1+/−; Nos3−/− embryos as compared to wildtype controls (**Supplementary Figure 1A**)  Click here for additional data file
Genes (23): CLK1, ADAMTS20, ADPRHL1, DDR2, ATP2A2, ENTREP3, EEPD1, FAT4, COL6A1, COL6A6, CMYA5, COL1A1, ADAMTS8, DCLK1, AS3MT, AGRN, ANKRD24, ANGPTL4, FAM110B, COL9A1, CEP170B, ANGPT2, CRAT

Column: Data_Sheet_1.xlsx-Table_3-Unnamed_3
Caption: endocardium and endocardial cushions of E13.5 Notch1+/−; Nos3−/− embryos as compared to wildtype controls (**Supplementary Figure 1A**)  Click here for additional data file
Genes (19): GAN, FLNB, MLF1, ISLR, GLI2, LARP7, MYOM2, FSD2, MYH7B, KIF26A, MYPN, HDAC7, MTHFR, JAG2, MRPL19, FMNL3, FBN2, ITGA10, MYO3B

Column: Data_Sheet_1.xlsx-Table_3-Unnamed_6
Caption: endocardium and endocardial cushions of E13.5 Notch1+/−; Nos3−/− embryos as compared to wildtype controls (**Supplementary Figure 1A**)  Click here for additional data file
Genes (20): TMTC2, SEMA3A, NOTCH2, NDUFA13, THBS2, SH3PXD2A, SFXN3, RNASET2, PLEKHG2, TLE3, PCCA, PAM, SUCLG2, PRICKLE3, SYNPO, PDLIM3, POLG2, PRKAR2A, PLEKHA6, NDUFS3

Column: Data_Sheet_1.xlsx-Table_3-Unnamed_9
Caption: endocardium and endocardial cushions of E13.5 Notch1+/−; Nos3−/− embryos as compared to wildtype controls (**Supplementary Figure 1A**)  Click here for additional data file
Genes (7): UQCRC2, VCAN, TRIM46, UBA7, ZSWIM8, UQCC1, WSB1

Column: Data_Sheet_1.xlsx-Supp_Table1-Unnamed_5
Caption: endocardium and endocardial cushions of E13.5 Notch1+/−; Nos3−/− embryos as compared to wildtype controls (**Supplementary Figure 1A**)  Click here for additional data file
Genes (1034): GARNL3, SDHC, GYG1, SELENOT, CRABP2, SEPTIN6, CLMP, AKR1B10, BMX, KCNMA1, PXDC1, ALDH5A1, DES, PDHB, STAT3, COX7A2, RGS4, DTX3, FOXP4, COX7C, ADAMTSL5, LPAR3, CLCF1, ADAMTS15, ASIC1, MYOM2, RFTN2, TOMM22, BMPER, CLIC5, CALN1, HSPB1, POPDC1, NLN, ATP5PF, UBA7, MEX3B, SMDT1, CLIP3, WNK4, DLG4, NDUFA10, PRICKLE3, MAN2A2, KCP, MLF1, TCEAL8, RASL11A, MMRN2, MEST, LMBR1L, NDUFB3, OGDH, STK39, CLSTN2, LENG8, SLC25A5, KLHL7, INTS6L, POSTN, CRAMP1, NIPSNAP2, LMNA, CELF4, HACD1, NPTXR, KIF5A, FITM1, USHBP1, THBS3, DCLK2, FH, NDUFA8, NUAK1, CYC1, ITGB4, NRAP, ARID5A, KLHL30, NDUFS4, RNF128, CMYA5, CROCC, APC2, ARHGEF2, FAM81A, KHDC4, RAI1, GMNN, TLE3, FLNA, XPO6, ADGRA2, AXIN2, RETREG1, SLC9A5, SZT2, GPR153, C10orf71, LTBP2, MPP3, YPEL4, LDHB, SLC4A3, CLIP2, PDZD2, ABCB7, SMAD7, SHCBP1, RHBDF1, HSPB7, CBARP, SNAI1, PXN, COL5A1, LBH, SCARF2, ID3, MCRIP2, ANAPC13, ELOC, HSPD1, CIAO2B, IKBKE, VBP1, EHD4, KANK1, HINT1, ZNF853, RTN1, NPR3, MYH7B, BMP2, COL5A2, CAP2, STX1A, BMP4, SERTAD4, TNNI1, PCP4L1, NDUFV2, IGDCC4, DENND6B, SLC25A12, SLC26A4, CPEB3, CCNB2, KIF21B, CACYBP, FZD7, AURKA, PCDH1, MMP14, ANKRD42, FIBIN, SCUBE3, MAFG, AOPEP, PDHX, EFNB3, FGL2, CLASRP, ATP5MF, TRDN, ADAMTS10, EEF1A2, RUSC2, ATP5MK, ATP5IF1, VSIG2, MMP11, GBE1, ATP5MC3, TEAD3, ARID5B, KCNS1, RIMKLB, PDHA1, BMP6, HTRA1, SUCLG1, BCL9L, BTBD1, SFSWAP, DGKK, MRPS33, APLP1, PLAAT3, SNAPC4, CIC, SH3KBP1, TENM3, CLK1, LRRC39, TGFBR3, SMOC1, SEMA4C, KCNA5, PRKAR2A, LCLAT1, PPP1R12B, CACNB1, FHOD3, PTGR3, GLI2, SRRM2, MYH11, CYS1, DBT, MRPL16, IMMT, CLIP4, ACAT1, PDK4, FHL2, TBX20, BICRA, RNF207, LARP7, TGM2, EGFL7, RALGDS, CS, GTF2H5, HRC, NFIX, TUB, PHYHIPL, TNRC6C, NDUFB5, CHST2, SMPX, SALL3, SLC1A3, CCDC157, UGP2, ALDH1B1, SDHB, GOT1, IGSF3, MRPS35, ABRACL, VLDLR, ADAMTS1, NPHP4, CAV3, STX1B, DHFR, POPDC2, MAPRE2, PDLIM3, ST6GALNAC5, MAP3K20, VEGFA, RRM2, CCDC82, PDZD4, ID1, NDUFA3, IRX6, PKNOX2, MRPS21, GALNT16, HEY2, TMEM71, METTL25B, NDUFS3, NOTCH1, BOC, JAM2, FAT1, TCIRG1, KLHL4, NDUFAF2, UQCRC1, EMILIN2, HMGCS2, UNC45A, NOTCH3, FKBP3, RARG, HSDL2, ADSS1, NDUFB10, RERG, FAT4, BMP7, GHITM, DCLK1, B3GNT9, MIMS1, EPHA7, TPM1, NPAS3, DGKA, ZNF503, RYR2, KMT2D, CCNL2, PDGFRL, RGMA, KBTBD12, MSX1, MRPL41, PCBD2, ADAM8, TRAPPC14, NPAS4, CRISPLD2, NDUFA5, NUPR1, TMEM132C, GFM1, SNRPD1, HELZ2, SLC18B1, TEC, CMC2, HCFC1R1, KITLG, NKX2-5, LYRM7, ACAA2, EYA4, CABCOCO1, NKD1, MYO19, DNM1, AOC2, PLCG2, CDH24, SLITRK5, PIEZO2, MBD6, HK1, TNNC1, ACSL3, MCMDC2, PTPRU, MT3, WNT9B, KHNYN, SYNGAP1, GABBR1, OPRL1, TJAP1, SOX9, MGP, KCNK3, CDKN1C, DUT, SH3BGR, FXYD6, CTTNBP2, RSRP1, MMP2, NKTR, ABAT, RBM24, TRIM55, KMT2A, DAAM2, ROBO1, NFKBIZ, SNRNP70, PCNX3, ERF, EMILIN1, FBLN2, ADAMTS7, IDH3B, NDUFB4, NTRK2, PTPRS, DLD, TIMM17A, SYNPO, ATP5PB, LEF1, VDAC2, FUNDC2, ABI3BP, NFATC1, IRX1, GPR162, SLMAP, NDUFA1, LBP, NDUFA9, MMP23B, ZNF142, FBXL18, HOXA3, DLST, COL18A1, P4HA3, ABCC9, ADAMTS19, CNTFR, FBXO40, PPP1R1A, PLN, SEMA5B, LRPPRC, MAPRE3, GDPD3, ZYX, RCAN2, RAI14, PFKFB3, CCL21, SHROOM1, XRCC3, FBLN5, SFI1, MB, MANBA, FAM131B, PRKAA2, CYP26B1, CFP, ARHGEF40, ANKRD16, AQP4, WWC1, SLC2A12, SYT11, ADAMTS8, TANC2, ZNF579, VGLL3, MAL, KIF11, MTHFR, CCNE1, COXFA4L2, FIG4, ATP2A2, FHOD1, COX6A2, BAALC, MYH7, TERT, SORBS3, ATP5F1A, RBPMS2, FBN2, HPS1, GFRA1, TTLL3, DSE, SYT1, COXFA4, KCNA2, ATXN7L2, ACO2, RASSF10, CTNNA2, PHYH, MYL4, NDUFS1, MSANTD2, PTPRB, CRIP2, SNAP91, PCDHB15, PREX1, KAZALD1, ETFDH, CRAT, TMEM69, AKAP6, LRRC45, JPH2, CSRP3, ANO1, COX5B, MYOZ2, NEXN, PLOD1, ZDHHC2, DDX17, COX6C, MYOF, NEIL2, ACOT13, TLE2, ATXN2L, COL3A1, CLASP1, PHF12, EPHA3, PSME1, LRTM1, LPL, PDK3, LTBP4, HSPB8, SDHD, TAF1A, AKAP8L, TGIF1, EDA, GATB, LHFPL2, AP5Z1, SUPT20H, CHST3, TOMM20, NPR2, ALPK2, COL23A1, STK36, CKS2, ANGPTL4, NCKAP5L, TMOD1, VDAC1, LRP3, EIF4EBP1, PCSK6, CITED1, CEP170B, SLC26A7, SERPINE1, ISLR, BGN, NXF2, SYDE1, NDUFS6, ACADM, FAHD1, ADGRL1, CPT1C, ACOT2, UQCR10, ZDHHC1, TMEM39A, IFFO1, ADGRG6, MOV10L1, GRIN3A, B4GALNT4, HAPLN1, PHTF2, PGAM2, GRAMD1A, EMC2, CACNG7, GSG1L, COL16A1, PLPPR3, GSAP, KMT2B, CLK4, DPP4, PLCG1, TUBB3, ANTXR2, GPX3, NDUFA13, WNT16, MYO3B, SCN5A, HDAC7, SYNPO2L, RHOU, ITPRID2, NDUFB6, UNC5B, TWIST1, FMC1, FMNL3, SEC16B, EGR3, EXOC6, FABP3, LMOD3, EVC, GARS1, CAPN15, RNASET2, GDI1, ACSL1, UQCC1, BRD7, PTER, MFAP4, ARHGEF25, DPP7, MMACHC, NDUFC2, GIGYF1, RFX1, PTGIS, CYP26A1, NTRK3, PLEKHG3, TNNI3K, KLHL41, MDH2, PPP2R3A, LRP5, PCDH18, FOSL2, BRPF3, DHTKD1, KIF13A, JAK3, NLRC3, SEMA3A, SAFB2, ARHGEF1, PLBD1, ECHS1, TRIM63, ANKRD10, EEPD1, LOX, SEMA3F, ATP13A1, ECI1, STAT4, GM2A, TIGD2, SLC25A13, DCN, PPOX, PCCA, CACNA1D, SOD2, ANGPT2, CACNB3, FMOD, ANP32B, PPP1R1B, NLGN2, LOXL1, ZFTA, MAMDC4, NPHP3, NDUFS8, ANKRD24, IFTAP, NDUFS2, SSPN, PKD2, SLC16A1, NCEH1, COL11A2, MAP4K2, AQP1, BZW2, SHANK1, LRP1, PRKAG2, PLEKHA6, PPIF, ZFPM1, IRX4, OSBPL8, SLC16A12, MED12, SEMA6C, SAMD14, WSB1, PPARGC1A, CASQ2, BTBD19, PPP1R14C, LMTK3, GMPR, COL1A2, TYRO3, ATP5F1C, TCF12, GOT2, ATOH8, PMEPA1, SMYD2, FSD2, HLF, TGFB3, COL9A1, LMOD2, FXYD1, COX6B1, COL6A6, PNISR, TRABD2B, SLC8A1, MTX2, SORD, SEMA4G, GAN, ITGA10, RGS11, FGD4, COL27A1, ACTN2, C1QBP, EPHA1, SIDT2, FBLN1, CACNA1G, VCAN, SMO, RNF43, DGKQ, NOG, INF2, SFRP1, GNG5, ACADL, ADAMTSL2, UQCRC2, SLC39A14, PPM1K, NOP10, HGF, ATP5PD, CIAO2A, PSMB7, THBS2, MRC2, LIMCH1, NT5E, PGM5, NDUFAB1, LUC7L, SDC3, IDH2, CPE, FCGRT, INPP5A, EGLN3, KCNT1, APOA2, ATP5MJ, APOBEC2, ZSWIM8, SFXN3, HERC3, ANGPT1, BMF, ATP5ME, AIFM1, IRX2, IDH3G, ADAMTS20, MDM4, MRPL12, RNF141, ETFA, SUCLA2, NFATC4, IGFBPL1, SCX, TRIM3, GPR161, HOMER2, DDR2, HSPA9, HSPA4L, AHDC1, GALNT17, DLG5, IGFBP7, HAS2, MICOS10, SUMO2, TMEM252, ZNF692, ELN, TNS2, HSPB2, LRRN1, DIO2, PET100, FGFRL1, CRTAC1, TOMM7, CPPED1, GLI3, DPP6, MYO9B, NOTCH2, SUCLG2, COX7A1, SNED1, MATN2, CHPF, ADGRB2, EFEMP2, MBP, BMP10, PPRC1, SERINC2, HADHA, NDUFC1, SCARA3, HR, UNC45B, FAM193B, ADARB1, DPYSL4, NDUFAF7, S1PR1, PLXNA3, NUMBL, SUB1, ADPRHL1, CEP250, MCEE, ZNF219, SMYD1, TNFRSF25, VASH1, EPHB6, TRPM4, EMCN, MXRA8, ENTREP3, MYO1D, SAMM50, NDUFA12, FAM110B, IDI1, CENPF, TMEM70, SPC25, NOTUM, XYLT1, PTGR2, IGF2R, COL6A1, ERCC6, CCDC3, TMX2, TIMM10, COL9A2, ZNF423, PRPF40B, NPTX1, TRIM46, KDM6B, NUDT19, DSTN, GTPBP2, EBF4, CRYAB, S100A1, MIIP, CRTC2, SEPTIN5, MFAP2, CLCN2, GIPR, CFL2, PRKACA, KLHL17, AS3MT, SYNDIG1, DCHS1, SPACA6, VASN, SLC27A1, DDC, TVP23A, TMEM229B, CYBRD1, STARD7, PYGM, ISL1, MPC2, ARMH4, POLG2, SH3PXD2A, MAPKBP1, MFN2, CLK2, PAM, CCNG1, ACKR5, COL1A1, PHACTR1, DPT, CCN2, TRIL, SRGAP3, ENO3, IDH3A, CHADL, MYLK3, LTBP3, ERN1, ECEL1, NDUFV1, FRMD6, ANKS3, TARS3, COX7B, OSR1, PHLDB1, CCNA2, TBC1D9, CCN1, MRPL42, OCIAD2, HEMK2, NTN1, SERPINF1, MATN4, SDHA, FGFR1, CAPN6, ATP6V1D, HOMER1, KCNG2, ABCC5, APCDD1, ENPP2, RRAGD, PDGFRB, CEND1, MEOX1, LRRC75B, JAG2, CNMD, UQCRH, CWC15, TXNDC5, DRC8, HADHB, MDH1, APOOL, UBN2, EPN3, P3H3, ASF1B, PLEKHA7, TMTC2, HJV, TMEM119, NDUFB9, MYBPC3, CSAD, GPR157, CHCHD3, PLEKHG2, OLFML2A, DNAJC15, DOT1L, SLC25A4, MRPL19, PRELID3B, AGRN, COQ5, BCL2L2-PABPN1, COX4I2, NFAT5, IGLON5, MTMR11, MLLT6, RASSF2, FLNB, TTBK1, HMGB2, TCEA3, RPL30, TCAP, GJA5, DECR1, HIBADH, PER2, ING4, NOS3, CREB3L2, PLEKHB2, TELO2, ADK, BMP5, ZNRF1, ATP5F1B, TNNT2, CCDC90B, KIF26A, RASL11B, OXCT1, P4HA2, TNK2, DLAT, SOX13, MYPN, COQ7, SMAD6, CLEC4G, UGDH, MYH6, PRELP, FGFR3, CRTC3, PCBD1, CLYBL, DMPK, GPC2, MTRES1, TMEM182, MIPEP, PKP2, TMEM178A, PIRT, DCTPP1, GMPPA, ACTC1, PLPPR2, KCNJ5, KCTD15, CACNG6, ACTG2, MAPK8IP3, PKD1, TAGLN2, GPR85, BCHE, OGT, GPR22, MED13L, USP13, ARHGAP28, BMP1, PMPCB, KRABD3, KIAA1549

Column: Data_Sheet_1.xlsx-Supp_Table1-Unnamed_6
Caption: endocardium and endocardial cushions of E13.5 Notch1+/−; Nos3−/− embryos as compared to wildtype controls (**Supplementary Figure 1A**)  Click here for additional data file
Genes (30): JAG2, TRIM63, FAM110B, KIF5A, MAPK8IP3, ACSL1, TMTC2, PKP2, SNAI1, MLF1, THBS2, MYH6, MYOM2, SMAD6, PRICKLE3, GAN, ATP2A2, DCLK1, FAT4, NOTCH1, EEPD1, CLK1, DDR2, MED13L, VCAN, EZR, HDAC7, MAPRE2, SEMA3A, FBN2

Column: Data_Sheet_1.xlsx-Supp_Table1-Unnamed_7
Caption: endocardium and endocardial cushions of E13.5 Notch1+/−; Nos3−/− embryos as compared to wildtype controls (**Supplementary Figure 1A**)  Click here for additional data file
Genes (19): CEP250, TGM2, LRP1, UNC5B, IGDCC4, GPR162, KANK1, GIGYF1, UQCRC1, NPHP3, PTPRU, KCNJ5, PSME1, MYH11, RYR2, NLRC3, MYOF, NOTCH2, CCDC82

Column: Data_Sheet_1.xlsx-Supp_Table3-Unnamed_4
Caption: endocardium and endocardial cushions of E13.5 Notch1+/−; Nos3−/− embryos as compared to wildtype controls (**Supplementary Figure 1A**)  Click here for additional data file
Genes (127): BMS1, COPB2, EIF4A2, LOXL2, ATP6V1B2, RGSL1, TRIM63, FABP2, NEK10, MBOAT2, SLC30A3, JAG1, UCHL3, ZNF79, SP110, LNX1, ANXA6, ZNF683, RBBP8NL, DDX10, OBSCN, PSTPIP2, CREBRF, RNF220, GTPBP1, IL11RA, NOTCH1, WAC, SESTD1, SHTN1, DNAH8, TIAM2, CHAMP1, AGPS, CDC27, MYH6, SMARCA1, SPG7, OR2B2, IARS1, ATP1B2, RASA1, DTHD1, COL4A2, MINK1, KLK4, WDR5, CTAGE1, ANK3, SBF1, OR6C65, TRPM6, ANGPTL5, SEPTIN8, MEIS2, PES1, SLFN12, ARHGEF7, PHPT1, CRHR1, SF3B1, BICRA, CHD7, PAX4, LENG1, ALDH3A2, PCDHGA11, POLL, ZNF326, MYOM2, NAE1, PLCZ1, DNAH10, TARBP1, FAN1, BLNK, FGFR2, LVRN, WASHC5, MSC, ADAMTS17, FLII, NGFR, FBN2, NBAS, CCDC158, NEB, BCL2L11, TM2D2, LRRIQ3, ITPR3, FOXK1, MED13L, NALCN, CCDC13, C12orf56, FLT4, SMCHD1, GAN, ZNF254, CLUH, EFR3A, UNC13C, RETSAT, KIF5A, RNF44, CTDSPL2, LRRC43, COPG1, CDH23, PPIP5K1, ZC3H12C, PSMC1, WDR86, PCDHA3, DDR2, DMWD, RFLNA, IGF2BP2, ZNF528, THBS2, SF3B3, GABRG3, CCR4, NUFIP2, ABR, OR8B4

Column: Data_Sheet_1.xlsx-Supp_Table3-Unnamed_11
Caption: endocardium and endocardial cushions of E13.5 Notch1+/−; Nos3−/− embryos as compared to wildtype controls (**Supplementary Figure 1A**)  Click here for additional data file
Genes (74): ZSWIM6, LRP1, DHX9, PGM2, MMADHC, CPD, PRMT2IP, NISCH, RYR2, CCNL1, FADS3, SUPT5H, ZNF32, SLC15A3, PLXNC1, PCM1, PROCA1, SOS1, UGGT1, UBR4, DOK4, ESRP2, MAP2, MYRF, BPIFC, GPR20, CSNK2A1, DBF4B, ZNF672, POLE, KNL1, NFE2L1, MYH11, LARP4, KCNJ5, TOGARAM1, MASTL, FAM174B, KDM4E, ZNF292, PCDH15, SEZ6, CDH9, IL11, DFFB, HEPACAM, SSH2, ADRA2B, PABPC4L, HELZ, NEURL2, NARS1, CDHR4, MAP3K3, MINK1, AHNAK2, NAGA, PAF1, KLHL29, GET3, NIN, AREL1, DNAH17, DNAH12, CDKL2, PRDM1, PSME1, LRRC15, ELAPOR1, RNF183, PHIP, RPL5, AKAP13, TFIP11

Column: Data_Sheet_1.xlsx-Supp_Table3-Unnamed_18
Caption: endocardium and endocardial cushions of E13.5 Notch1+/−; Nos3−/− embryos as compared to wildtype controls (**Supplementary Figure 1A**)  Click here for additional data file
Genes (132): QNG1, DVL3, CTR9, KIAA1549, MAP10, CASP9, CHD4, ENKD1, SFXN5, OBSCN, ADGRV1, XRN2, ANP32A, PPP1R3C, IL36R, ZBTB17, WDR17, RDH5, RPL15, NOTCH1, NCOA3, C22orf39, RABGAP1L, MED20, HIP1R, TCF12, KCNC4, WWC1, DHX8, ACSM5, ADH1B, HK2, OSBP, FOXI1, HECTD4, GPT2, CALML6, IGF1R, TNFRSF25, CHD7, ZNF675, MALSU1, KMT2B, SIPA1L1, SLC6A9, SIGLEC5, DSCAML1, TOP2B, INPP5D, FARSB, ZNF652, SRRM2, GLIS3, RUFY2, SYNM, MYO7A, NUCB1, ZFC3H1, USP44, LHX2, IFNA4, HYAL4, PER3, RPEL1, ZNF292, CTCFL, MYRF, MYO5A, SPG7, KMT2D, SCN4B, DOCK4, JMJD7, SCN10A, FGFR4, MAPK8IP2, SELENOI, DGKA, SAMD11, URB2, BCL9, BTN3A3, CRB1, MYO16, ARHGEF5, UNKL, ZDHHC18, BRF1, BAZ1B, KPNA1, PIGM, PLS1, UBXN11, HIVEP2, VPS13B, ABCA4, HIRA, MLANA, TFDP1, EPPK1, AHNAK, ARHGEF3, VPS4B, SLC27A1, SETBP1, BAG4, HEPACAM2, TUBB6, PGBD3, RETREG2, TLK1, BRWD3, UVSSA, PLCD1, NOD1, IAPP, RBFOX2, NFKBIB, ASPG, NOVA1, EXOC1, PTCH1, DNM3, DCAF12L2, TENM4, MMP9, MROH1, ABL2, RPUSD4, PSMC4, EEPD1, RNF214
